Paper: PMC13381861
Gene lists read by software from the paper's tables and supplementary files (Rummagene). Names were converted to human gene symbols, whatever the organism studied; row order is not kept.

Column: 41420_2026_3142_MOESM7_ESM.xlsx-biotinylated_proteinGroups-TC_Ctrl-Turbo
Genes (890): AAK1 AARS1 AASDHPPT ABCC8 ABCF1 ABHD4 ACAT1 ACE2 ACOXL ACP1 ACSBG2 ACSL3 ACTG1 ADAM9 ADCY9 ADGB ADH5 AFDN AGBL3 AGO3 AHNAK AHRR AIF1 AIFM1 AIMP1 ALB ALG3 ALOX5 AMOTL1 ANGPTL7 ANKRD1 ANKRD27 ANKRD30B ANKRD53 ANKRD7 ANO3 ANO5 AP1M2 API5 APMAP APOE APOOL APTX AQP7 AREL1 ARFGEF1 ARHGAP17 ARHGAP19 ARHGAP21 ARHGAP23 ARHGAP29 ARHGEF12 ARHGEF28 ASPRV1 ASXL2 ATOH8 ATP11A ATP5F1C ATP5ME ATP5MK ATP5PO ATR ATRX AZGP1 BAG3 BAZ2B BCAP31 BLMH BLTP1 BLVRA BMP1 BMP2K BNC1 BOP1 BPIFA1 BPY2 BRAT1 BRCA2 BRD2 BRD4 BSN BYSL C19orf44 C1QBP C1QTNF4 C1orf122 C2CD3 C5 CACYBP CALD1 CALML5 CALU CANX CAP1 CAPRIN1 CASP14 CAT CATSPERT CCDC122 CCDC124 CCDC43 CCDC66 CCDC86 CCDC88A CCNB3 CCT3 CCT4 CCT6A CCT7 CCT8 CD163L1 CD44 CD99 CDC5L CDCA2 CDK9 CECR2 CENPC CENPF CENPV CEP164 CFAP45 CFL2 CHD7 CHD9 CHID1 CHRM1 CHRNA4 CIDEC CKAP2 CKAP4 CKAP5 CKMT2 CLEC18B CLIC1 CLTA CLTB CLTC CNBP CNGB3 CNN3 CNOT8 CNTLN COG4 COL4A5 COL6A6 COPB2 COPG2 COPS3 COX17 COX5B CPA4 CR1 CRACDL CREBRF CSE1L CSTA CSTB CSTF2 CTPS1 CTSK CTSV CTSW CTTNBP2 CUL5 CWC27 CXCL6 CYP2F1 CYP39A1 DAGLA DAP DCAF12 DCD DDX17 DDX21 DDX41 DDX43 DDX46 DEK DFFA DHRSX DHX29 DHX38 DHX9 DIABLO DIDO1 DIP2C DIS3L DLGAP1 DNAH14 DNAH17 DNAH8 DNAJA2 DNAJB1 DNAJC15 DNAJC7 DOK7 DOP1A DPYSL4 DSC1 DSG1 DUS1L DUT DYNC1LI1 EEF1D EEF1G EEF2 EFR3A EIF2AK2 EIF3D EIF3E EIF3F EIF3G EIF3I EIF3L EIF3M EIF4A3 EIF4B EIF4EBP1 EIF4G3 EIF5B ELAVL1 ELL2 ELOB EMD EML6 ENO1 ENPP2 EPB41 EPB41L1 EPB41L3 EPHA3 EPHA8 EPRS1 EPS15L1 EPS8 ERCC4 ERH ERICH6 EWSR1 EXOSC10 FABP5 FAM114A2 FAM120C FAM171A2 FAM227B FAM3D FANCI FBXO34 FCHO2 FEN1 FGD4 FGD5 FGF17 FHL1 FKBP4 FLG FLG2 FNBP4 FOS FOXH1 FREM2 FREM3 FRG1 FRMD4A FRMD5 FSIP2 FUBP1 FUS FZD5 G3BP2 GARIN2 GART GATD3 GBP2 GDI2 GIPC2 GLYR1 GNG12 GOT2 GPATCH3 GPATCH8 GPCPD1 GPI GPT GRIA1 GRIPAP1 GRN GRPEL1 GTF3C5 HCFC1 HDDC2 HDX HEATR1 HES4 HEXIM1 HIBCH HIF3A HINT1 HLA-A HMGB2 HMGB3 HNRNPA0 HNRNPAB HNRNPD HNRNPDL HNRNPF HNRNPH1 HNRNPH3 HNRNPL HNRNPLL HNRNPU HPRT1 HRNR HSP90AB1 HSPA6 HSPD1 HSPH1 HUS1 HYDIN IBTK ICA1 IDH3A IFT81 IGF2BP1 IGF2R IKZF3 IL17RA IL1B IL25 ILDR1 ILF2 IMPDH2 INCENP IPO5 IRF2BP2 IRF2BPL ISCA2 ITGA6 ITGAE JPT1 JUP KAZN KHDRBS1 KHDRBS3 KHSRP KIAA0753 KIAA1191 KIAA1210 KIAA1549 KIF9 KLF3 KLK11 KNOP1 KPNA2 KPNB1 KPRP KRI1 KRT1 KRT10 KRT14 KRT16 KRT17 KRT18 KRT19 KRT2 KRT5 KRT6A KRT6C KRT71 KRT78 KRT79 KRT8 KRT9 L3MBTL3 LACRT LAMB3 LANCL1 LARP1 LARP7 LASP1 LCN1 LCN8 LDB2 LDHB LEP LETM1 LGALS7 LGMN LHCGR LIN7C LMNA LMNB1 LMNB2 LRRC17 LRRC37A3 LRRC47 LRRC59 LRRC8B LRRC8C LRRCC1 LRRK2 LTV1 LY6D LYL1 LYSMD4 LYZ MACF1 MAGI3 MAP1A MAP2 MAP3K13 MAP4 MAP7D2 MAPRE1 MARCKS MARCKSL1 MARVELD2 MB MBD4 MCF2L MCM3AP MCOLN3 MDGA2 MDH2 MEI1 MFAP1 MID2 MIF MMRN2 MNMIP1 MON2 MPC2 MRE11 MROH2B MRPL24 MRPL35 MRPL38 MRPL41 MRPS14 MRPS23 MRPS7 MRPS9 MSANTD3 MTDH MTFR2 MTHFD1 MTTP MTUS1 MUC19 MUCL1 MUCL3 MYBPC2 MYDGF MYH10 MYH14 MYH16 MYH9 MYL6 MYLK MYO1E MYPN NAA15 NAA50 NACA NANP NAPA NASP NAV1 NAV2 NBEAL2 NCAPD3 NCOA2 NCS1 NDC80 NDUFA12 NDUFA5 NDUFA8 NDUFAF6 NEB NEBL NEFM NFIB NFS1 NGLY1 NIN NLN NLRP1 NLRP13 NLRP8 NOC4L NOL11 NOLC1 NONO NOP2 NPEPPS NPM1 NPR1 NQO2 NTSR2 NUCB1 NUCB2 NUCLEOLIN NUDT5 NUFIP2 OBSCN OFD1 OR1M1 OR2A5 OR4F15 OR4L1 OR5H14 OR6C3 OSBPL1A OSBPL3 OSCP1 OXSR1 PABPC1 PABPC4L PABPN1 PAICS PARP1 PARP14 PARP4 PBRM1 PCARE PCBP2 PCGF3 PCMT1 PCNA PDCD5 PDE11A PDIA6 PFDN1 PFDN2 PFN1 PGRMC1 PHB2 PHF14 PHF2 PHF6 PIGR PIN1 PIN4 PIP PIPOX PKD2L1 PKIA PKP1 PLBD2 PLCB4 PLEKHG5 PLIN3 PLS3 PLXNA1 PNN PNPLA1 POGK POLB POLE4 POLG2 POLR1B PPA2 PPM1G PPM1L PPP1R12A PPP1R21 PRDM2 PRDX1 PREX1 PRKAR1B PRKCD PRKCSH PRPF6 PRPS1 PRRC2A PRRC2B PRRC2C PSAT1 PSMC1 PSMC2 PSMC3 PSMC4 PSMC5 PSMD11 PSMD2 PSMD9 PSPC1 PSTPIP1 PTBP1 PTCD3 PTK7 PTPN14 QKI R3HDM2 RAB7A RAD51AP2 RADX RAE1 RAF1 RAN RANBP1 RANBP3L RASL10B RASSF2 RB1 RBBP7 RBM14 RBM17 RBM26 RCC2 RCN2 RCOR1 REXO1 RGS7BP RMP24 RNH1 RNPS1 ROCK1 RP1 RPAP1 RPL10A RPL11 RPL12 RPL13 RPL14 RPL18 RPL18A RPL19 RPL21 RPL27 RPL29 RPL3 RPL30 RPL31 RPL32 RPL35 RPL36 RPL38 RPL4 RPL5 RPL6 RPL8 RPLP1 RPLP2 RPN1 RPP38 RPRD1A RPRD1B RPS12 RPS13 RPS16 RPS17 RPS18 RPS19 RPS20 RPS21 RPS24 RPS25 RPS28 RPS3 RPS3A RPS4X RPS5 RPS6 RPS6KA3 RPS7 RPS8 RPS9 RPSA RRBP1 RRP12 RRP1B RSL1D1 RTRAF RUBCN RUNX3 RUVBL1 S100A7 S100A8 S100A9 SAP18 SART1 SART3 SBF2 SBSN SCAPER SCARB2 SCEL SCOC SCRIB SDAD1 SDHB SDSL SEC23IP SEC24B SEC61B SEL1L SEMG1 SEMG2 SERPINB12 SERPINB9 SERPINH1 SETD5 SF1 SF3A1 SF3A3 SF3B1 SF3B5 SF3B6 SFN SFPQ SFTPB SH2D4A SHB SHCBP1 SHROOM3 SIPA1L3 SKIL SLC1A5 SLC22A9 SLC25A11 SLC25A13 SLC25A31 SLC43A2 SLIT2 SLPI SMC1A SMC6 SMG1 SNAPIN SNRNP48 SNRPA1 SNRPB2 SNRPD2 SNRPD3 SNU13 SNW1 SNX19 SNX3 SP100 SPARCL1 SPATA24 SPATA31H1 SPOPL SPRED3 SPTAN1 SPTBN1 SRI SRRT SRSF1 SRSF7 SRSF9 SSB SSBP1 ST6GALNAC2 STARD3 STK3 STMN1 STMN2 STOML2 STX12 SUCO SUPT5H SUSD1 SVEP1 SYNCRIP SYNGR1 SYT7 TACC2 TAF15 TAGLN2 TALDO1 TBC1D31 TBCA TBCCD1 TCOF1 TCP1 TDRD3 TELO2 TENT5B TERB2 TGM1 TGM3 THAP3 THRAP3 TIGD1 TIMM13 TIMM8A TLE6 TLN1 TM6SF2 TMEFF2 TMEM109 TMEM132E TMEM135 TMEM150A TMEM203 TMPO TMSB4X TOMM34 TOMM70 TOP2A TP53BP1 TPM1 TPO TPR TPT1 TRIM28 TRIM73 TRIP11 TRMU TRPM1 TRPM3 TRPM7 TTF1 TTF2 TTN TUFM TUT7 TXN TYMS U2SURP UBAP2L UBE2C UBE2E1 UBR4 UBTF UBXN1 UCHL3 UNC13A UQCRH USP15 USP19 USP24 USP28 USP29 USP34 USP44 USP6NL USP8 UTY VDAC1 VDAC2 VDAC3 VIL1 VPS37A VPS51 VTA1 WASF2 WASHC3 WDR62 WDR87 WNK3 WTAP XDH XIRP2 XRCC5 YARS1 YBX1 YTHDF2 YTHDF3 YWHAQ YWHAZ ZAN ZBED5 ZC3HAV1 ZCCHC10 ZDBF2 ZFHX4 ZFR ZHX3 ZMYM6 ZMYND11 ZMYND12 ZNF138 ZNF229 ZNF236 ZNF257 ZNF318 ZNF43 ZNF461 ZNF500 ZNF518A ZNF589 ZNF592 ZNF738 ZP2 ZRANB2 ZYX
